Gene lists read by software from the paper's tables and supplementary files (Rummagene). Names were converted to human gene symbols, whatever the organism studied; row order is not kept.

Genes (6): GAPDH, H1-2, H1-4, H1-3, H1-1, H1-5
Column: v1.xml-Table_1-Gene_name

Paper: PMC3754803
